Paper: PMC5521867
Gene lists read by software from the paper's tables and supplementary files (Rummagene). Names were converted to human gene symbols, whatever the organism studied; row order is not kept.

Column: db161452.nxml--Locus
Caption: Results are represented in Tables 1–**5**  Apparently paradoxical associations between known glycemic variants and ISRβGRB10HMG20AOR4S1/PTPRJPCSK1TMEM163ADAMTS9IKBKAPKLHDC5TET2
Genes (8): ADAMTS9 TET2 PCSK1 HMG20A GRB10 KLHL42 ELP1 TMEM163
